Paper: PMC6327641
Source: Rummagene, which extracts columns of genes from supplementary tables. Genes are given as human symbols even where the study used another organism, and not in the table's order.

Column: etm-17-02-1206.nxml--Unnamed_1
Caption: mRNAs in groups a, b and c are listed in Tables II, III and **IV**  Detailed information of the top 10 upregulated and 10 downregulated mRNAsGene nameLOC100996763PLAURTSC22D2SLC8A1RAB11FIP2NCF2AMPD2LIPT1LILRB2DBF4MSANTD4GRK6SMYD4RNF146ZNF226LIMA1KINSLC45A4KCNN4AUHDAPHLA-DQA1HMGCS1NFAT5ZBTB44GNA12ABCC10CREMDENND4ASLAMF1PHYKPLHTATSF1REPIN1STAG1SHISA5C11orf58TBCDODF2CASTSCFD2GRAMD1APHF14FCARSIGLEC1BBXTCF4IL1R2GRASPRBM39UCHL5GPR68HLA-DRB4SYTL2NADK2LOC105369230ZMYM2
Genes (54): ABCC10, AMPD2, AUH, BBX, C11orf58, CAST, CREM, DAP, DBF4, DENND4A, FCAR, GNA12, GPR68, GRAMD1A, GRK6, HLA-DQA1, HLA-DRB4, HMGCS1, HTATSF1, IL1R2, KCNN4, KIN, LILRB2, LIMA1, LIPT1, MSANTD4, NADK2, NCF2, NFAT5, ODF2, PHF14, PHYKPL, PLAUR, RAB11FIP2, RBM39, REPIN1, RNF146, SCFD2, SHISA5, SIGLEC1, SLAMF1, SLC45A4, SLC8A1, SMYD4, STAG1, SYTL2, TAMALIN, TBCD, TCF4, TSC22D2, UCHL5, ZBTB44, ZMYM2, ZNF226
